Paper: PMC9538111
Source: Rummagene, which extracts columns of genes from supplementary tables. Genes are given as human symbols even where the study used another organism, and not in the table's order.

Column: fpsyt-13-1003542.nxml--Genes
Caption: 0.05, and was therefore, not representative of the population. The results are shown in **Table 1**  Coincidence test of Hardy–Weinberg equilibrium of 17 attention deficit hyperactivity disorder (ADHD)-related loci in 193 children with ADHDTIE1/ST3GAL3SLC6A3LINC00461OBI1-AS1SEMA6DLINC01572SPAG16MANBA
Genes (6): MANBA, SEMA6D, SLC6A3, SPAG16, ST3GAL3, TIE1
